Source: Rummagene, which extracts columns of genes from supplementary tables. Genes are given as human symbols even where the study used another organism, and not in the table's order.

Genes (6): RPS16, RPS17, RPS18, RPS19, RPS20, RPS21
Column: 241173-guide-1-at.pdf-34-; 241173-guide-1-at-f.pdf-36-

Genes (7): FAU, HTR1E, RPS25, RPS26, RPS27, RPS28, RPS29
Column: 241173-guide-1-at.pdf-49-; 241173-guide-1-at-f.pdf-51-

Genes (8): RPS16, RPS17, RPS18, RPS19, RPS20, RPS21, RPS23, RPS24
Column: 241173-guide-1-at.pdf-50-; 241173-guide-1-at-f.pdf-52-

Genes (13): FAU, HTR1E, RPS18, RPS19, RPS20, RPS21, RPS23, RPS24, RPS25, RPS26, RPS27, RPS28, RPS29
Column: 241173-guide-1-at.pdf-56-; 241173-guide-1-at-f.pdf-58-

Genes (8): FAU, HTR1E, RPS24, RPS25, RPS26, RPS27, RPS28, RPS29
Column: 241173-guide-1-at.pdf-67-; 241173-guide-1-at-f.pdf-69-

Paper: PMC11790302
